Gene lists read by software from the paper's tables and supplementary files (Rummagene). Names were converted to human gene symbols, whatever the organism studied; row order is not kept.

Genes (13): APOB, C4B, CFH, F12, GAPDH, HSPB1, MBL2, MGP, MSN, PFN1, S100A8, SAA1, TCN1
Column: msystems.00616-25.nxml-TABLE_1-Protein

Genes (16): ACTR2, ADIPOQ, AGT, ANG, APOE, C4B, CRTAC1, EPG5, F12, GIP, GSN, IQSEC1, MGP, PEBP4, TNXB, ZNF85
Column: msystems.00616-25-s0002.xlsx-Table_S3-Unnamed_1

Genes (106): ACTR2, AFM, ALDOA, APOA4, APOC1, APOE, BCHE, BLMH, BST1, BTD, CACNA2D1, CADM1, CDC42, CDH5, CEP192, CFAP36, CFH, CFL1, CGN, CLEC3B, CLIC1, COL6A3, CRTAC1, CTBP1, CTCF, DBH, DHX57, EEF1A1, ELSPBP1, ENO1, EPG5, EXOSC8, F12, FERMT3, FN1, GAPDH, GFPT1, GNB1, GPLD1, GSN, GSTO1, HARS1, HSD17B11, HSPB1, ICOSLG, IGFALS, KRT1, KRT2, KRT78, KRT9, LCAT, LDHA, LGALS3BP, LRP2BP, LUM, MGP, MIF, MMP2, MSN, MUC19, NAP1L4, NCAM1, NCKAP5L, NCOA5, OR6C74, ORM1, PCSK9, PDLIM1, PEBP4, PEPD, PFN1, PGK1, PGLYRP2, PKM, PON1, PRG4, PRSS1, QSOX1, RAP1B, RBAK, RBP4, S100A8, S100A9, SAA1, SAA2, SEPTIN6, SERPINA11, SERPINA5, SH3BGRL, SH3BGRL3, SLC6A2, SNCA, SOD1, SPP2, TAGLN2, TGFBI, THOC5, TMSB4X, TNXB, TPI1, TPM3, TTN, USP19, VASN, YWHAZ, ZYX
Column: msystems.00616-25-s0002.xlsx-Table_S3-Unnamed_8

Genes (96): ADIPOQ, AFM, AGT, ALDOA, ANG, APOA1, APOA4, APOC1, APOC4, APOL1, APOM, ARHGDIA, ATRN, B2M, BCHE, BTD, C8G, CAMP, CCL14, CCT3, CDH5, CFH, CGN, CLEC3B, CPQ, CTBP1, CTSZ, DDX3X, DEFA1B, DHX57, EEF1A1, EXOSC8, F10, F13B, FLNA, FN1, GAPDH, GFPT1, GIP, GPI, GPLD1, HARS1, HGFAC, HSD17B11, HSPB1, IGF1, IQGAP1, IQSEC1, ITIH1, KRT2, LCAT, LDHA, LGALS3BP, LUM, MBL2, MSN, MST1, NCAM1, NCOA5, OR6C74, PCSK9, PCYOX1, PDLIM1, PEBP4, PEPD, PFN1, PGK1, PGLYRP2, PODXL, PRSS1, RBAK, RBP4, RNASE4, RPS27A, S100A8, S100A9, SAA1, SAA2, SERPINA11, SERPINA5, SERPINA6, SERPIND1, SERPINF1, SERPING1, SH3BGRL3, SLC6A2, SNCA, SOD1, TGFBI, THOC5, TNXB, TPI1, TTN, TUBB4B, ZNF85, ZYX
Column: msystems.00616-25-s0002.xlsx-Table_S3-Unnamed_15

Genes (11): ACTR2, ADIPOQ, AGT, ANG, APOE, C4B, F12, GIP, GSN, MGP, TNXB
Column: msystems.00616-25-s0002.xlsx-Table_S6-Table_S6_Evaluation_of_plasma_DEPs_between_different_disease_stages_using_MCC_method

Genes (87): ACTR2, AFM, ALDOA, APOA4, APOC1, APOE, BCHE, BLMH, BST1, CADM1, CDC42, CDH5, CFH, CFL1, CGN, CLEC3B, CLIC1, COL6A3, CRTAC1, CTBP1, CTCF, DBH, EEF1A1, ENO1, EXOSC8, F12, FERMT3, FN1, GAPDH, GFPT1, GNB1, GPLD1, GSN, GSTO1, HARS1, HSPB1, IGFALS, KRT1, KRT2, KRT78, KRT9, LCAT, LDHA, LGALS3BP, LUM, MGP, MIF, MMP2, MSN, NAP1L4, NCAM1, OR6C74, ORM1, PCSK9, PDLIM1, PEPD, PFN1, PGK1, PGLYRP2, PKM, PON1, PRG4, PRSS1, QSOX1, RAP1B, RBP4, S100A8, S100A9, SAA1, SAA2, SERPINA5, SH3BGRL, SH3BGRL3, SLC6A2, SNCA, SOD1, SPP2, TAGLN2, TGFBI, TMSB4X, TNXB, TPI1, TPM3, TTN, VASN, YWHAZ, ZYX
Column: msystems.00616-25-s0002.xlsx-Table_S6-Unnamed_4

Genes (85): ADIPOQ, AFM, AGT, ALDOA, ANG, APOA1, APOA4, APOC1, APOC4, APOL1, APOM, ARHGDIA, ATRN, B2M, BCHE, C8G, CAMP, CCT3, CDH5, CFH, CGN, CLEC3B, CTBP1, CTSZ, DDX3X, DEFA1B, DHX57, EEF1A1, EXOSC8, F10, F13B, FLNA, FN1, GAPDH, GFPT1, GIP, GPI, GPLD1, HARS1, HGFAC, HSPB1, IGF1, IQGAP1, ITIH1, KRT2, LCAT, LDHA, LGALS3BP, LUM, MBL2, MSN, NCAM1, PCSK9, PCYOX1, PDLIM1, PEPD, PFN1, PGK1, PGLYRP2, PODXL, PRSS1, RBP4, RNASE4, RPS27A, S100A8, S100A9, SAA1, SAA2, SERPINA11, SERPINA5, SERPINA6, SERPIND1, SERPINF1, SERPING1, SH3BGRL3, SLC6A2, SNCA, SOD1, TGFBI, TNXB, TPI1, TTN, TUBB4B, ZNF85, ZYX
Column: msystems.00616-25-s0002.xlsx-Table_S6-Unnamed_8

Genes (19): ACTN4, APOA4, APOB, APOE, C4B, CFH, CRTAC1, F12, FN1, GAPDH, HSPB1, MBL2, MGP, MSN, PDLIM1, PFN1, S100A8, SAA1, ZYX
Column: msystems.00616-25-s0002.xlsx-Table_S8-Table_S8_Plasma_proteins_selected_to_be_validated_by_PRM

Genes (10): C4B, CFH, F12, HSPB1, MBL2, MGP, MSN, PFN1, S100A8, SAA1
Column: msystems.00616-25-s0002.xlsx-Table_S9-Unnamed_9

Genes (11): APOB, C4B, F12, GAPDH, HSPB1, MBL2, MGP, MSN, PFN1, S100A8, SAA1
Column: msystems.00616-25-s0002.xlsx-Table_S9-Unnamed_18

Paper: PMC12363209
